Source: Rummagene, which extracts columns of genes from supplementary tables. Genes are given as human symbols even where the study used another organism, and not in the table's order.

Genes (56): ADORA2A, BTLA, CD160, CD244, CD276, CD28, CD40, CD40LG, CD48, CD70, CD80, CD86, CD96, CSF1R, CTLA4, CXCL12, CXCR4, HAVCR2, ICOS, ICOSLG, IDO1, IL10, IL10RB, IL2RA, IL6, IL6R, KLRC1, KLRK1, LAG3, LGALS9, LTA, MICB, PDCD1, PDCD1LG2, PVR, RAET1E, TGFB1, TGFBR1, TGFBR2, TIGIT, TNFRSF13B, TNFRSF13C, TNFRSF14, TNFRSF17, TNFRSF18, TNFRSF25, TNFRSF4, TNFRSF8, TNFRSF9, TNFSF13, TNFSF13B, TNFSF14, TNFSF15, TNFSF4, TNFSF9, VTCN1
Column: 13148_2021_Article_1096.nxml--Immunomodulators
Caption: transcriptional expression weakly to moderately correlated with ADORA2A, CSF1R, IDO1, KDR, LAG3, TGFBR1, VTCN1, C10orf**5**  Correlation of NEFM transcriptional expression/DNA methylation with MHC molecules based on TISIDB databaseTISIDB rho, n = 1100B2MHLA-AHLA-BHLA-CHLA-DMAHLA-DMBHLA-DOAHLA-DOBHLA-DPA1HLA-DPB1HLA-DQA1HLA-DQA2HLA-DQB1HLA-DRAHLA-DRB1HLA-EHLA-FHLA-GTAP1TAP2TAPBP

Genes (21): B2M, HLA-A, HLA-B, HLA-C, HLA-DMA, HLA-DMB, HLA-DOA, HLA-DOB, HLA-DPA1, HLA-DPB1, HLA-DQA1, HLA-DQA2, HLA-DQB1, HLA-DRA, HLA-DRB1, HLA-E, HLA-F, HLA-G, TAP1, TAP2, TAPBP
Column: 13148_2021_Article_1096.nxml--MHC_molecules

Genes (28): ABAT, ABCD1, ABHD3, ACADM, ACAP1, ACP5, ACTN4, ADAM28, ADAMTS3, ADRM1, AICDA, AIF1, AIM2, AKT3, ASB2, ASGR2, ATM, B3GAT1, BTN2A2, CBX6, CCL3L1, CCR2, CD22, CD70, CREB5, CYP27A1, GIPR, IL17A
Column: 13148_2021_1096_MOESM3_ESM.csv--V_3
Caption: set variation analysis (GSVA) based on gene expression profile in TISIDB database (Additional file **3**)  Additional file 3. 28 tumor-infiltrating lymphocytes (TILs) and related gene signatures in TISIDE database

Genes (27): ADAM12, AHCYL1, AHNAK, AHSA1, APOL3, AQP9, AXL, BIRC3, C1QC, CASP3, CCL1, CCNA2, CD101, CD14, CD180, CD72, CDA, CDK5R1, CFP, CPA3, CSRP2, CYBB, DAB2, DDX55, IL17RA, SMCO4, TBX21
Column: 13148_2021_1096_MOESM3_ESM.csv--V_4

Genes (27): ADAM8, ADCY9, ALDH1A2, ARHGAP10, ASGR1, BRIP1, BST2, BTN3A2, C1GALT1C1, C2CD4A, C5orf15, CAPG, CASQ1, CCL14, CD109, CD2, CD79B, CDKN3, CHST15, CLEC5A, CMA1, DAPK1, DDX17, DYRK2, IRAG2, NIBAN3, PDCD1
Column: 13148_2021_1096_MOESM3_ESM.csv--V_5

Genes (28): AHCYL2, ALDH3A2, AQP3, ATP10D, BCL6, BLK, C1orf54, C2CD4B, CCL20, CCL23, CCL3L3, CCT6B, CD1D, CD300E, CD86, CDH2, CDHR1, CLCN5, CNPY3, CTSG, DLC1, F13A1, FCRL1, FOSB, FOXP3, HIGD1A, RPL37A, S100A12
Column: 13148_2021_1096_MOESM3_ESM.csv--V_6

Genes (28): ALCAM, ALDH9A1, APOBEC3A, ARHGAP15, C3AR1, CA2, CARD8, CCL26, CCL4, CD19, CD200, CD207, CD37, CNPY4, CRTAM, CXCR4, DARS1, DCAF12, DNAJC12, ENPP1, FCER1G, FCRL3, IDH3A, ITGA4, NOTCH3, PGGHG, RRP12, UPK3A
Column: 13148_2021_1096_MOESM3_ESM.csv--V_7

Genes (28): ACTG1, AKR7A3, ALOX15, B3GALNT1, BMI1, CASP5, CCL18, CCL5, CCR5, CD300LB, CD302, CD3D, CD83, CPM, CREB1, CSF2RA, DOCK9, DRC2, DUSP6, DYNLL1, FCER1A, FCGR2A, FCGR3B, FCRL5, GPR183, IL3RA, L1CAM, MS4A1
Column: 13148_2021_1096_MOESM3_ESM.csv--V_8

Genes (28): AMT, ANXA5, ATP5F1B, BBS12, BZW2, CCNB1, CD160, CD209, CD3E, CD84, CEACAM3, CNR1, CRTC2, CTSZ, EXOSC9, FCGR2B, FCN1, FCRL4, FCRLA, FGF7, GNAI1, GPR137B, GPRC5C, LIPA, MAGED1, MMP25, NR4A3, TNFRSF17
Column: 13148_2021_1096_MOESM3_ESM.csv--V_9

Genes (26): ARL1, ATP5MG, ATP6V1B2, BST1, CCR7, CD33, CD3G, CD55, CD63, CNR2, CRTC3, CXCL1, EZH2, FCGR3A, FGF2, FKBP4, FTL, GRIN1, HAL, HDAC9, IL17C, LAMP3, LRP1, MYC, NUCB2, ST3GAL6
Column: 13148_2021_1096_MOESM3_ESM.csv--V_10

Genes (28): ATIC, ATP6V1A, CD151, CD36, CD69, CFL1, CFLAR, COL4A1, CSF2, CYTH1, DEPDC5, DUSP2, EIF1, FERMT3, GDE1, GLUD1, GNG7, GPR18, HDGFL2, HLA-DQA1, HLA-E, HSPA6, IL17F, INKA2, LRRC42, NRP2, OFD1, RUNX2
Column: 13148_2021_1096_MOESM3_ESM.csv--V_11

Genes (28): ATP5F1A, BCL2L1, CD47, CD8A, CDK5, CEBPA, CMKLR1, CYLD, DAXX, DAZAP2, EIF4A1, ESCO2, FFAR2, GM2A, GPSM3, HVCN1, IL17RC, IL34, ITGA9, KLRC1, KRT86, MARCO, MICAL3, OGT, OSBPL1A, PDE6C, PORCN, SORL1
Column: 13148_2021_1096_MOESM3_ESM.csv--V_12

Genes (28): ADA2, C1QB, CAPZA1, CD48, CETN3, CTBS, DAPP1, DGKH, ELMO2, ETS1, FPR1, FUT4, GUSB, IL10RB, IL17RE, IL18BP, MAK, MLST8, MMP12, NCOA4, PDE4B, PDIA4, PKD2L2, PSMC4, RNASE3, RUBCN, SOX5, SPIB
Column: 13148_2021_1096_MOESM3_ESM.csv--V_13

Genes (27): CD52, CLEC10A, CSE1L, CXCR1, DLL4, ELMOD3, EXO1, FCRL6, FPR2, FYN, GPR65, HLA-DOB, ICAM2, IL1RN, IL23A, IL4R, KLRF1, LILRA5, MNDA, NCF1, NEFL, PHLDA1, S100A4, SERTAD2, SNURF, STAT5A, UPP1
Column: 13148_2021_1096_MOESM3_ESM.csv--V_14

Genes (26): CD53, CLEC4A, DPYD, ENTPD5, EXOC6, FLT3LG, FRAT2, GEMIN6, GLIPR1, HIVEP2, IL21R, IL32, IL5RA, ILDR1, ITGAL, LGALS1, MRC1, NOL11, PDGFRL, PLA2G4A, RDX, SIGLEC8, SIRPA, SPCS3, STAT5B, STEAP4
Column: 13148_2021_1096_MOESM3_ESM.csv--V_15

Genes (28): CCNA1, CD59, CSF1R, ERBB3, GNLY, GPR27, GSS, GZMM, IARS1, ITGAM, KIR2DS1, LAMP2, LONRF3, MAPK7, MARCKSL1, METTL21A, MGAM, MS4A6A, NTRK1, P2RY10, P2RY14, PNOC, PTGS1, RAB27B, RRAGD, SLC6A4, TLR9, TMED2
Column: 13148_2021_1096_MOESM3_ESM.csv--V_16

Genes (27): BTNL8, C5AR2, CD6, CEACAM8, CTSS, DACH1, ENG, F11R, FCRL2, GPT2, HAPLN3, IFITM2, ITK, KIR2DS2, KLHL7, LILRB5, MBP, PARVG, PELO, PTGS2, RARA, RBMS3, REPS1, SH2D6, SP100, TACSTD2, TOGARAM2
Column: 13148_2021_1096_MOESM3_ESM.csv--V_17

Genes (26): BACH2, CD68, CLIC2, CXCR2, DAPK2, EGR3, FCAR, GZMA, HLA-DMB, INPP5F, ITGB1, KIF11, KIR2DS5, KLRG1, KRT80, MMP15, NOS2, PLEK, PSAP, RNASE2, RNF125, RNF128, SCG2, SYNM, TNIP2, TXNIP
Column: 13148_2021_1096_MOESM3_ESM.csv--V_18

Genes (26): ABCA1, ADGRE3, CAVIN2, CD7, COX7A2L, CR2, CYRIA, DPP4, GZMH, HLA-DPA1, HSPA4, IGF1, ITGB2, KNTC1, LAMC1, MS4A2, PILRA, PNPLA6, PRSS23, PTGER2, RAB38, SIGLEC1, SRA1, STAP1, TMPRSS3, TNFRSF10C
Column: 13148_2021_1096_MOESM3_ESM.csv--V_19

Genes (23): ABCB1, BASP1, CD96, CREB3L4, FASLG, GATA3, GZMK, HLA-DPB1, HSPB6, ITGA2B, KLF5, LCORL, LRRC32, NUF2, PLAU, PTGES2, PTGIR, SIGLEC14, TAGAP, TCL1A, TMBIM6, TNFRSF11A, TNFRSF6B
Column: 13148_2021_1096_MOESM3_ESM.csv--V_20

Genes (23): ADAMTS12, AKNA, BIRC5, CFHR3, CSF1, CSF3R, FCGR1A, GABARAP, IFI16, IGSF6, IL2RB, ISM2, LMNB1, LSP1, MC5R, PQBP1, PRC1, S100A8, SIGLEC6, ST8SIA4, TOX4, TREM1, ZCCHC2
Column: 13148_2021_1096_MOESM3_ESM.csv--V_21

Genes (21): ANK1, ARHGAP25, CDC25C, CHRM3, CSNK2A2, FN1, GPX1, HK3, ITIH2, LCK, LIME1, MICA, NDUFB9, PSAT1, S100A9, SLC18A2, STAB1, TAL1, TEX264, TREML1, UBA52
Column: 13148_2021_1096_MOESM3_ESM.csv--V_22

Genes (20): AMPD2, ANKRD22, CCL21, CDC7, CLEC7A, CSTA, FSTL1, IKZF1, KDM4C, KRT23, LTK, MPL, MPZL1, NCAM1, PKM, RGS1, RHOA, TFEC, ULBP1, VNN1
Column: 13148_2021_1096_MOESM3_ESM.csv--V_23

Genes (18): B3GALT2, CD27, CENPF, CLTB, COL23A1, CSTB, FABP1, FES, FUCA1, KIR2DS4, NCR2, NFKBIA, NKG7, PROK2, RTKN2, SFXN3, SLC25A37, TIPIN
Column: 13148_2021_1096_MOESM3_ESM.csv--V_24

Genes (18): C1orf162, CAMTA1, CD38, COL4A4, CTPS1, CXCR6, FABP5, GBP3, KIRREL3, NPL, NRP1, PIK3IP1, RALB, SAMSN1, SETD7, SIRPG, TNFSF14, TPK1
Column: 13148_2021_1096_MOESM3_ESM.csv--V_25

Genes (17): CCR9, CLEC17A, COL5A3, CTSD, DHFR, FADD, FZD2, GLS2, PDCD1LG2, PTRH2, RETNLB, SDCBP, SELL, SIK1, SMAD4, TREML4, UQCRB
Column: 13148_2021_1096_MOESM3_ESM.csv--V_26

Genes (17): CD40, CLEC9A, DAB1, EVI5, FST, GASK1B, GRB2, MFAP3L, NFATC2IP, PDCD6, RNF141, STX4, TIMM13, TRAT1, TRIB2, USP9Y, VNN2
Column: 13148_2021_1096_MOESM3_ESM.csv--V_27

Genes (14): DLEU7, GATA2, GSTA4, HNMT, LST1, MICB, MINPP1, PRDX1, PTGDR2, SEC14L1, TRADD, WIPF1, XPO6, ZAP70
Column: 13148_2021_1096_MOESM3_ESM.csv--V_28

Genes (13): BCL2, CLEC4C, DOC2B, GMPR, HELLS, IFT80, KIR2DL1, MSRB1, RAE1, RPS24, SLC15A3, VIM, ZCRB1
Column: 13148_2021_1096_MOESM3_ESM.csv--V_29

Genes (11): CD4, CDC5L, EMP1, EMP3, HDC, IL26, KIR2DL3, RAET1E, RPS7, TNFAIP2, XRCC6
Column: 13148_2021_1096_MOESM3_ESM.csv--V_30

Genes (10): CD300LF, F12, FGF18, HEY1, KIR3DL1, LAIR2, NME8, RPS9, SIGLEC7, UBD
Column: 13148_2021_1096_MOESM3_ESM.csv--V_31

Genes (9): ABTB1, ACTR3, DBNL, FRMD4A, FURIN, FUT5, HOXA1, KIR3DL2, SIGLEC9
Column: 13148_2021_1096_MOESM3_ESM.csv--V_32

Genes (9): CCL13, CRYBB1, FZR1, GAB3, HS2ST1, KLHL21, NCR1, RAB1A, TYRO3
Column: 13148_2021_1096_MOESM3_ESM.csv--V_33

Genes (7): CHST12, FOSL1, GATM, HRH1, HS3ST1, PHRF1, SLA
Column: 13148_2021_1096_MOESM3_ESM.csv--V_34

Genes (7): BCL11B, CLIC3, GFPT2, HLA-DQA2, IGFBP5, TSLP, WNT5B
Column: 13148_2021_1096_MOESM3_ESM.csv--V_35

Genes (6): CDH3, GPR25, IVNS1ABP, KANK2, SIGLEC5, SLC7A7
Column: 13148_2021_1096_MOESM3_ESM.csv--V_36

Genes (6): GREM2, KIR2DL2, LDB3, MYL6B, SLAMF9, SPP1
Column: 13148_2021_1096_MOESM3_ESM.csv--V_37

Genes (724): A2ML1, ACE2, ACOD1, ACP7, ACTG2, ADAM7, ADAMDEC1, ADCY8, ADGRD2, ADGRF4, ADGRG4, ADGRG5, AICDA, AIM2, AKR1B15, AKR1D1, ALB, ALDH3A1, ALPI, AMELX, ANGPTL7, ANKRD30B, APOA2, APOC3, APOH, ARL14, ASCL1, ATP8A2, ATRNL1, AWAT2, B3GALT1, BANK1, BARX1, BBOX1, BEND4, BLK, BMP3, BNC1, BPI, BPIFB3, BTLA, BTN1A1, C10orf71, C11orf21, C11orf86, C11orf97, C16orf54, C1orf105, C1orf94, C7, C7orf33, CA6, CACNG3, CADM3, CALB2, CALML3, CAPN6, CAPSL, CARD18, CASP14, CBLN2, CCDC198, CCKBR, CCL13, CCL17, CCL18, CCL19, CCL21, CCL23, CCL24, CCR2, CCR7, CD177, CD19, CD1B, CD1C, CD1E, CD2, CD209, CD244, CD247, CD27, CD28, CD300LG, CD38, CD3D, CD3E, CD3G, CD40LG, CD48, CD5, CD52, CD6, CD7, CD79A, CD79B, CD96, CDC20B, CDH10, CDH12, CDH16, CDH7, CELF3, CGA, CHGA, CHGB, CHI3L1, CHIT1, CHRDL1, CHRDL2, CHRNB3, CHST4, CLC, CLCA2, CLCA4, CLDN1, CLDN10, CLDN16, CLDN19, CLEC10A, CLEC17A, CLEC2L, CLEC4C, CLEC4D, CLEC4E, CLEC4G, CLEC6A, CLNK, CLRN1, CMTM5, CNGB1, CNR2, CNTNAP4, COL17A1, COL19A1, COL4A4, COL6A5, COL6A6, COL9A3, COX7B2, CPA4, CPB1, CPLX2, CR1, CR2, CRCT1, CSAG1, CSAG2, CSAG3, CSF2, CSF2RB, CSF3, CSMD3, CSN1S1, CSN2, CST5, CST9L, CT45A1, CTAG2, CTLA4, CTSE, CTSW, CUX2, CXCL1, CXCL13, CXCL2, CXCL3, CXCL5, CXCL6, CXCL9, CXCR3, CXCR5, CXCR6, CYP19A1, CYP2F1, CYTIP, DACT2, DAW1, DAZL, DCAF4L2, DCD, DCSTAMP, DDI1, DDX43, DEFB126, DES, DHRS9, DLK1, DMBT1, DMD, DMRTA2, DMRTB1, DNER, DPPA2, DRGX, ECRG4, EDN3, EGFR, EMILIN3, EOMES, EPHB6, EQTN, ERICH5, ERN2, ERVV-1, ETV3L, EZHIP, FABP1, FABP7, FAM3D, FAM9C, FAT2, FCAMR, FCER2, FCN1, FCRL1, FCRL2, FCRL3, FCRL4, FCRL5, FCRLA, FCRLB, FDCSP, FGA, FGB, FGF21, FGG, FGL1, FMO2, FMR1NB, FOXG1, FPR2, FRMPD4, FSTL5, FTHL17, FTMT, FUT7, GABBR2, GABRA3, GABRG2, GABRQ, GAGE1, GC, GCM2, GDF7, GFAP, GHRH, GJB3, GJB4, GLB1L3, GLYATL2, GNAT3, GNLY, GP1BA, GPR12, GPR142, GPR15, GPR171, GPR174, GPR22, GPR25, GPR33, GPR52, GPR55, GPR87, GPR88, GRIA4, GSTA1, GTSF1, GTSF1L, GZMA, GZMB, GZMK, H3C11, H3C14, HABP2, HEMGN, HEPACAM, HLA-DOB, HMX3, HPSE2, HS3ST4, HSF5, HTN1, HTR2A, HTR3A, HUS1B, IAPP, ICAM3, ICAM5, ICOS, IDO1, IFITM5, IFNG, IFNK, IGF2BP2, IGF2BP3, IGFBP1, IGLL1, IGLL5, IKZF3, IL17B, IL18RAP, IL19, IL21, IL21R, IL22RA2, IL26, IL2RG, IL33, IL6, IL7R, INA, INSL3, INSL6, INSYN2A, IRAG2, IRF4, ISL2, ISX, ITK, ITM2A, JAK3, JPH2, JSRP1, KCNA1, KCNA3, KCNC1, KCNC2, KCNE5, KCNJ3, KCNK17, KCNS1, KIF19, KIR2DL1, KIR2DL4, KIR3DL1, KIR3DL2, KIRREL2, KLHDC7B, KLHL1, KLHL34, KLK2, KLK5, KLK6, KLK7, KLK8, KLRB1, KPRP, KRT1, KRT13, KRT14, KRT16, KRT17, KRT5, KRT6A, KRT6B, KRT6C, KRT72, KRT74, KRT75, KRT77, KRT79, KRT81, KRT85, KRT86, KRT9, KRTDAP, LACRT, LAIR2, LALBA, LAX1, LBP, LBX1, LCE1A, LCE1C, LCK, LCN8, LCNL1, LGALS2, LGALS7B, LGR6, LHX5, LIN28B, LIPF, LIPG, LOC102724197, LRP1B, LRRC3B, LRRC53, LRRTM1, LRRTM3, LTA, LTB, LY6L, LY9, LYZ, MAB21L2, MAEL, MAGEA10, MAGEA11, MAGEA12, MAGEA3, MAGEA4, MAGEA6, MAGEA9, MAGEA9B, MAGEB1, MAGEB2, MAGEC1, MAGEC2, MAL, MAPK4, MARCO, MEI1, MGAM2, MGAT3, MIXL1, MME, MMP1, MMP12, MOG, MORC1, MRC1, MRGPRX3, MRGPRX4, MS4A1, MSGN1, MSLN, MSMB, MUC13, MUC7, MYBPC2, MYMK, MYO7B, MYOC, MYOG, MYPN, MYT1, NAA11, NCAN, NCCRP1, NCR1, NCR2, NCR3, NDP, NDST4, NEUROD4, NIBAN3, NIPAL4, NKG7, NKX1-2, NKX2-1, NLRP7, NPFFR1, NPHS1, NPTX2, NPY, NPY1R, NPY2R, NPY4R, NPY4R2, NR1H4, NRG2, NSG1, NTS, NUGGC, OCA2, ODAM, OLAH, OLFM3, ONECUT1, OOEP, OPRK1, OR4C6, OR8A1, OR8G5, OTOP1, OVCH2, OXER1, PAGE1, PAGE2, PAGE2B, PAGE5, PAH, PAK3, PARP15, PAX3, PAX5, PCDH15, PCDH9, PCSK9, PDCD1, PF4V1, PGLYRP3, PHF24, PI3, PKP1, PLA2G2D, PLA2G4A, PLA2G4E, PLAC8, PLD5, PLG, PMP2, PNLDC1, PNLIPRP3, PNMA6E, PNOC, PNPLA5, POLR2F, POTEC, POTED, POU2AF1, POU3F2, POU3F4, POU4F1, PPDPFL, PPP1R16B, PPP1R2C, PPP2R2B, PRB1, PRB4, PRDM13, PRF1, PRKAG3, PRKCB, PRLH, PRLHR, PROK1, PRR27, PRSS33, PRSS41, PRSS48, PSAPL1, PTCHD1, PTGDS, PTGFR, PTGS2, PTH2, PTHLH, PTPN7, PTPRC, PTPRZ1, PVALB, PYHIN1, PYY, QRFPR, RAET1L, RASGEF1C, RASGRP2, RETNLB, RHCG, RIMS1, RIPOR2, RLBP1, RLN3, RNASE7, ROPN1, ROPN1B, ROS1, RSPO3, RTP3, RTP5, S100A2, S100A8, S1PR4, SAGE1, SBSN, SCARA5, SCEL, SCGB2A1, SCML4, SELENOV, SELL, SEMG1, SEMG2, SERPINB3, SERPINB4, SERTM1, SERTM2, SEZ6, SH2D1A, SIRPG, SIT1, SLA2, SLAMF1, SLAMF6, SLAMF7, SLC15A1, SLC16A6, SLC22A24, SLC22A3, SLC22A31, SLC25A48, SLC26A7, SLC30A8, SLC32A1, SLC39A12, SLC5A12, SLC6A14, SLC6A17, SLC6A2, SLCO1A2, SLCO1B3, SLIT1, SLITRK6, SMYD1, SNORC, SOX8, SP140, SP7, SP8, SPAG17, SPHKAP, SPIB, SPIC, SPINK5, SPINK6, SPMIP8, SPOCK2, SPZ1, SST, SSTR3, SSTR5, SSX1, SSX5, ST8SIA2, STAC2, STAP1, STATH, STEAP1B, STRA8, STRIT1, SULT1E1, SYCE1, SYNM, SYT1, SYT13, SYT16, TAS2R40, TBX10, TBX21, TCHHL1, TCL1A, TDRD12, TENM1, TERB2, TESPA1, TF, TGIF2LX, TGM1, THEMIS, TIFAB, TIGIT, TIMD4, TKTL1, TLR10, TLR8, TLX1, TLX3, TMIGD1, TMIGD2, TMPRSS11E, TMPRSS15, TNFRSF10D, TNFRSF13B, TNFRSF13C, TNFRSF17, TNFRSF9, TNIP3, TPTE, TRABD2A, TRAF3IP3, TRAT1, TREML2, TRIM29, TRIM43, TRIM43B, TRIML1, TRPC5, TRPM8, TTC24, TUNAR, TXK, UBASH3A, UBD, UBE2U, UGT2A1, UGT2B28, UGT2B4, UGT2B7, VAX1, VCX, VCX3A, VCX3B, VGLL1, VIL1, VPREB1, VPREB3, VRTN, VSTM2A, VSTM2B, VWC2, VWC2L, WFDC12, WFDC5, WIF1, WNT7A, XAGE2, XCL2, XCR1, XIRP1, XIRP2, XKR4, XPNPEP2, ZAP70, ZBED2, ZBTB8B, ZC3H12D, ZFP42, ZIC3, ZNF80, ZNF831
Column: 13148_2021_1096_MOESM2_ESM.csv--Unnamed_0
Caption: 641 down-regulated genes were significantly associated with NEFM DNA methylation (with absolute value of log**2**)  Additional file 2. The differentially expressed genes between NEFM high-methylation group and NEFM low-methylation group

Genes (695): A2ML1, ABCA13, ABCC12, ACE2, ACOD1, ACTL6B, ACTL8, ADAM12, ADAM2, ADAM33, ADAMDEC1, ADAMTS16, ADGRD2, ADGRG7, AGTR2, AICDA, ALDH1A2, ALDH3A1, AMER3, AMTN, ANGPTL7, ANK1, ANKRD18B, ANKRD34B, APOA2, APOA5, APOC3, APOH, AQP5, ARHGAP40, ARSF, ARSI, ART3, ASB5, ASCL1, ASPN, ASZ1, ATP1A3, ATP2B2, AWAT2, B3GALT1, B4GALNT2, BEX1, BPI, BPIFA1, BPIFA2, BPIFB2, BPIFB3, BPIFB6, BRINP2, C10orf71, C11orf86, C11orf87, C18orf63, C1QL4, C1QTNF3, C1QTNF7, C1orf141, C4orf51, C6orf15, C8A, C8B, C8orf88, CA10, CA6, CACNA1E, CACNA1G, CACNA1S, CACNG2, CACNG6, CALML3, CALN1, CARTPT, CASP14, CCDC187, CCDC80, CCKAR, CCL20, CCL7, CCN4, CDH18, CDH19, CDH22, CDK5R2, CEACAM16, CELF3, CES3, CFHR4, CGA, CHD5, CHGA, CHGB, CHIA, CHRM3, CHRNA4, CHRNA9, CHRNB2, CHRND, CHST4, CILP, CILP2, CLDN11, CLDN19, CLDN6, CLEC6A, CLVS2, CLXN, CMKLR2, CNGA2, CNN1, CNTN1, COL14A1, COL16A1, COL17A1, COL1A1, COL1A2, COL2A1, COL3A1, COL6A1, COL6A5, COL7A1, COL8A2, COL9A1, CORIN, COX7B2, CP, CPA6, CPB1, CPB2, CPLX2, CPXM1, CRABP1, CRISP2, CRISP3, CRISPLD2, CRNN, CRYBA2, CSAG1, CSAG3, CSDC2, CSMD3, CSN1S1, CSN2, CSN3, CST11, CST5, CST9, CSTL1, CT45A10, CT83, CTNNA2, CXCL17, CXCL5, CYP2A13, CYP2A6, CYP2A7, CYP2B6, DBX2, DCAF8L1, DCAF8L2, DCD, DCN, DCX, DDC, DDX3Y, DDX53, DEFB108B, DLK1, DLX6, DMBT1, DMRTB1, DNER, DPYSL5, DYNAP, EBLN1, ECRG4, EDDM3B, EDN3, EIF1AY, ELF5, ENTREP2, EPHA6, EPHA7, ERVV-2, ESX1, F9, FABP1, FABP12, FABP7, FAM135B, FAM177B, FAM178B, FAM3D, FAM9A, FAT2, FAT3, FCRLB, FDCSP, FETUB, FFAR2, FGB, FGF16, FGF21, FGF3, FGF4, FGG, FLRT2, FST, FTMT, FUT3, FUT5, FUT6, FZD9, GABBR2, GABRA1, GABRA3, GABRB2, GABRG2, GABRQ, GAL3ST2, GALNT15, GAP43, GATA4, GATA5, GC, GDF5, GDPD2, GFAP, GFRA3, GH2, GHRH, GJB7, GLIS1, GLRA2, GLRA3, GLYATL2, GLYATL3, GNAT3, GNG13, GNG4, GPHA2, GPM6A, GPR22, GPR26, GPR52, GRIA1, GRIA2, GRIA4, GRIN2C, GRP, GSTA1, GSTA2, GSTA3, GXYLT2, GZMB, H1-1, H2BC3, H3C11, H3C14, H3C2, H4C1, H4C13, H4C3, H4C6, HAND1, HAO1, HAO2, HBQ1, HCN2, HHIPL2, HMCN1, HMGA2, HORMAD1, HPDL, HRH3, HSD3B2, HTN1, HTN3, HTR1A, HTR1E, HTR2C, HTR7, HUS1B, IAPP, IDO1, IFNE, IFNK, IFNL1, IFNL2, IFNL3, IGF2BP3, IGFL2, IGFL3, IL12RB2, IL17B, IL17C, IL17REL, IL19, IL21, IL22RA2, IL36A, IL36G, INSL4, INSM1, INSYN2A, IQCM, IRS4, ISL1, ISX, KBTBD12, KCNA1, KCNC1, KCNC2, KCNG4, KCNH5, KCNJ3, KCNK17, KCNK3, KCNS1, KCNS2, KERA, KHDRBS2, KIAA0319, KIR2DL4, KIRREL2, KIRREL3, KLHDC7B, KLHL34, KLK14, KLK4, KNG1, KPRP, KRT17, KRT20, KRT24, KRT38, KRT71, KRT75, KRTDAP, LALBA, LAMP5, LBP, LCE1B, LCE3A, LCN2, LCT, LEMD1, LGALS14, LGALS7, LHFPL4, LHFPL7, LIN28A, LIN28B, LMAN1L, LMO1, LOC102723475, LPO, LRFN5, LRRC15, LRRC17, LRRC53, LRRTM3, LRTM2, LY6L, LYZL1, LYZL2, MAB21L1, MAGEA1, MAGEA10, MAGEA12, MAGEA3, MAGEA4, MAGEA6, MAGEA9B, MAGEB1, MAGEB16, MAGEB4, MAGEB6, MAGEC2, MAGEL2, MAMDC2, MAPK4, MATN3, MATN4, MCHR2, MEI4, MEIOB, MFAP4, MGAT5B, MMP1, MMP10, MMP16, MMP26, MRGPRX3, MRGPRX4, MSLN, MT3, MUC7, MYEOV, MYF6, MYL3, MYL7, MYPN, MYT1, MYT1L, NCAN, NDST4, NEBL, NEFL, NEURL1, NEUROD1, NEUROD4, NGFR, NKAIN4, NKX1-2, NKX6-3, NMNAT2, NPTX2, NPY2R, NR0B2, NRXN1, NSG1, NSG2, NTF4, NTMT2, NTS, NTSR1, NTSR2, ODAM, OGN, OLAH, OLFM3, OLIG1, OMD, ONECUT2, OPRK1, OPRPN, OR1F1, OR2L13, OR2L3, OR52E6, OR56A3, OR5AU1, OR9A2, ORM1, ORM2, OTOG, OTOP3, OTX2, OVCH2, OXTR, PABPC1L2A, PABPC1L2B, PADI3, PAGE2B, PAK5, PAMR1, PASD1, PAX7, PCSK1, PCSK2, PEX5L, PGLYRP3, PGPEP1L, PHGR1, PHOX2B, PI3, PLA2G2D, PNLIPRP3, PNMA8C, POU3F2, POU4F1, PPDPFL, PPP4R3C, PRKAG3, PRR27, PRSS1, PRSS2, PRSS33, PRSS41, PRSS48, PSCA, PTH1R, PTH2, PTN, PTPRN2, PVALB, PXDNL, R3HDML, RAD21L1, RALYL, RARRES1, RASGEF1C, RDH16, REDIC1, RET, RFPL1, RGR, RHAG, RHCG, RLBP1, RLN3, RNASE7, RNF186, ROPN1, ROPN1B, RPRML, RPS4Y1, RTBDN, RTP3, RUNDC3A, S100A7A, S100A8, S100A9, SACK1A, SAMD7, SBK2, SCG3, SCGB1D4, SCGN, SCN1A, SCN2B, SCN4B, SCRG1, SCRT1, SCRT2, SEC14L4, SEMG1, SEMG2, SERPINA6, SERPINB13, SERPINB3, SERPINB4, SEZ6, SEZ6L, SFRP2, SFRP4, SFTPA1, SFTPC, SI, SIX3, SLC12A1, SLC15A1, SLC15A5, SLC16A12, SLC17A4, SLC18A1, SLC18A3, SLC22A11, SLC22A24, SLC22A31, SLC24A2, SLC26A7, SLC26A9, SLC28A1, SLC30A8, SLC32A1, SLC38A3, SLC39A12, SLC5A12, SLC5A5, SLC5A8, SLC6A14, SLC6A5, SLC7A3, SLC7A5, SLC8A2, SLCO1B1, SLCO6A1, SLIT1, SLITRK1, SLITRK3, SLPI, SLURP1, SMR3A, SMR3B, SNAP25, SOHLH1, SORCS2, SOX14, SOX8, SP8, SPACA7, SPANXB1, SPATA16, SPATA3, SPDYC, SPIB, SPINK4, SPINT3, SPMIP9, SPOCK3, SPRR2A, SPRR2E, SPRR3, SRRM4, SSTR5, SSX1, SSX3, ST6GAL2, ST8SIA2, STATH, STRA8, STRIT1, SVOP, SYN1, SYNDIG1, SYP, SYT13, SYT4, SYT5, TAC1, TAS2R40, TBX10, TCEAL5, TCEAL7, TCL1A, TCL1B, TENM2, TERB2, TEX13B, TEX19, TEX35, TH, TLX1, TLX3, TM4SF4, TM4SF5, TMEM130, TMEM132D, TMEM145, TMEM151A, TMEM179, TMEM213, TMEM215, TMEM59L, TMEM82, TMIGD1, TMPRSS11B, TMPRSS11D, TMPRSS4, TNN, TP53AIP1, TP63, TPTE, TRABD2B, TRH, TRIM43, TRIM49B, TRIM67, TRPC7, TSHZ2, TSLP, TSPAN11, TSPAN8, TSPYL6, TTYH1, TUBB4A, UBE2U, UCN2, UCN3, UGT2A1, UGT2B28, UGT2B4, UGT2B7, UNC13A, UNC80, UPK1B, UTS2R, VCX, VGF, VGLL1, VRTN, VSTM2A, VSX2, VTN, VWC2L, VXN, WFDC10B, WFDC12, WFDC13, WFDC5, WIF1, WT1, XKR7, ZFP42, ZFR2, ZG16, ZIC3, ZIC5, ZNF560, ZNF679, ZP2, ZPBP2, ZPLD1
Column: 13148_2021_1096_MOESM1_ESM.csv--Unnamed_0
Caption: profiled through comparison between NEFM/NEFMmet high and low groups in TCGA BRCA cohort. Totally, **1**  Additional file 1. The differentially expressed genes between NEFM high-expression group and NEFM low-expression group

Paper: PMC8130356
